Paper: PMC12721125 (part 5 of 164)
Source: Rummagene, which extracts columns of genes from supplementary tables. Genes are given as human symbols even where the study used another organism, and not in the table's order.

Column: peerj-13-20467-s006.xlsx-c5_go_v2023_2_Hs_symbols-Unnamed_45
Genes (2419): TNNI3, CAMK2A, CKAP5, ANK2, NR1H2, CLDN17, DOCK7, MEF2C, UBXN1, CSH2, SCARF2, CRELD1, ERCC5, MYO1F, ATF2, PAN2, VAMP7, WNT11, EGR2, EIF2AK2, TRAF3IP2, NOS1, GGA1, SYT10, FAAH, NAA80, CNOT7, SLC25A39, LRP6, UNC5B, COX15, CYP27B1, APOBEC1, LIF, IFT20, PARK7, MAPK8IP3, CACNB3, NDUFB9, ULK4, AP4S1, LCE1A, CACNA1B, PAX8, RHOA, THAP11, CBY1, GRIN2B, DDX46, NR5A1, COMMD1, TAS2R50, STRC, BAG4, MIDEAS, MLXIPL, EFNA1, PNKD, DCTN2, DERA, CALCA, CHFR, GSDMD, ATP5F1B, CA5A, SMYD3, AK1, PPP1R15A, HSPA9, DHRS3, SLC22A2, GPHRA, ILF3, TAC1, CLPTM1L, PLAGL2, ELOB, SCLT1, FTH1, RIPOR2, PHKA1, CDC6, F2, PRDM16, GAA, SAP18, HSD17B6, DNAJC2, BCL7C, APLN, GTF2H5, CD4, HNRNPA1, ID2, IFNA17, GCG, NCKAP1L, SSU72L5, DNAJC6, CNTN2, FOXE3, CCL25, EPGN, HLA-F, ARL8A, STARD3NL, WASHC5, GBF1, ZDHHC15, ATF6, LAMTOR5, TLX2, TERT, MAP3K5, ANGPT1, FASN, CASP7, SHC3, NPC1, AP3D1, COL1A1, MASP2, OLIG2, LENEP, AVPR1B, FCN3, F11, IL1A, SCYL1, ATP13A1, DLC1, PTGES2, KLC3, APOD, SERPINB10, SCRIB, CHM, B3GALT5, BRSK2, ITGA10, WNT4, BSG, ROCK2, TMPRSS3, EPS8L1, QDPR, CLDN6, CST7, SPPL3, IAPP, THRSP, MYOC, ALCAM, PRMT5, CD276, IFNA5, ATP6V1B1, TACR1, BRDT, ALAD, WDR19, SHLD1, HSP90AB1, RAB31, PPP3CA, TLR4, BTNL2, CREB1, AKAP6, ADCYAP1R1, LRRN4, TBC1D23, CMKLR1, BMP7, IDE, CER1, CLEC16A, MAVS, MGST2, CNOT1, PRELID2, AHSG, ATP13A2, NCR3LG1, NNMT, MNAT1, HK2, RHOT1, PAX2, SEH1L, CASR, LHX5, CMTM6, HES5, FIRRM, COMMD3, DRD5, XAF1, CTNNA3, NIBAN2, CACNA2D1, SLC17A1, VHL, HSPA6, VAV1, GNAI2, STRIP1, SLC35A4, LSM14A, EML1, CDHR3, WNT9B, ARHGAP25, EPHB2, CACNA1S, NTSR1, ALKBH4, ADRA1A, SLITRK4, NCSTN, GRIA4, NFRKB, PIBF1, RANBP3, HES1, PCID2, CASP9, LRAT, KLHL40, FMO4, LAMP1, MAP2K6, MARK4, CYP2B6, PGM2, BLM, ASPM, GATA2, PTHLH, KPNB1, KCNF1, ALG3, ATXN1, CBLB, CNR2, APOA1, KRT33A, TLR7, EXOSC7, HTR1B, NIPBL, LAMA3, ELP5, SRD5A2, TREX1, BCL2, PKP2, COL23A1, ENTREP1, EIF2B5, ATP6V0E1, BLOC1S2, FGF18, SYT17, GBP2, GLRA2, BPNT2, NTF4, KCNE2, SETD1A, APP, KIRREL3, PLA2G10, HMGN2, GAS7, PLSCR3, PLCG2, GGTA1, DSPP, RPTOR, DCP1B, POLI, CTTN, JPH1, CRIPT, SEMA4B, ANLN, FGFBP1, VMA22, POLR2J3, NELFA, USH1G, DHX36, SUDS3, CRP, PDE6G, ATP5MC2, DNAJB1, PPBP, TMEM43, TACR3, HIF1A, CFLAR, FYTTD1, JAM3, CD109, IFNA4, ARHGAP29, ACSM2B, WDR44, DPM2, AQP8, YEATS2, MRPL28, GSTM2, APEX1, ZFHX3, ZBP1, KMT2A, MRPL57, IL20RB, BTN3A3, DDX17, CLK1, CITED1, DVL1, KAT2B, NAA40, CIB1, MYBBP1A, OTUB1, POMC, TTLL3, RPL4, GRP, HEG1, PDK4, RORC, ALOX5AP, CDKN1B, SYT11, NEU3, NDC80, JUP, TIGAR, HTR1A, CCR2, ADRA2C, IFNG, GNS, CARD16, DAZ2, PEX2, ATP5F1A, NLRX1, DHX16, UBQLN1, BMP2, NABP2, GADD45B, CLRN2, BTG2, LHX3, MAK, KCNA5, TGS1, RAB8B, EMILIN2, DRD3, GPX1, BICRAL, FGF2, B3GNT8, CATSPERD, FOXK2, DAG1, CNEP1R1, KCNQ3, ENDOG, GPER1, C3, CDKN2C, APBA2, SLC5A3, SIRT1, HNRNPU, PDGFD, MDK, FRAS1, SNAPIN, EHMT1, AP2B1, CELSR1, AXDND1, TMEM102, KLHL25, PTPRN2, FERMT1, CDC25B, CFHR2, DKK1, HSBP1, TICAM1, EGFL6, MRPL48, ASPN, ZBED1, RIPK2, CCT2, SEPTIN12, SHANK1, GNG7, FER, ZP3, IPPK, NFE2L2, LMNA, GLE1, ERO1A, FLII, ERMP1, MARCOL, RNF167, ACP6, EHHADH, CD300LF, YAP1, TIE1, ENOSF1, PEX12, ACSBG1, ENPP7, CDC50B, TYRO3, TRDMT1, SLMAP, SACK1G, LIG4, VAV3, POLR2A, CHMP2B, NOTO, FGF8, FOXJ2, CCL1, HAVCR2, NKX6-1, AJUBA, SOD1, GBP7, NFKB1, MYOCD, CD38, RNFT1, HTRA1, UNC13C, PPP1R12A, BICD1, SUFU, GTPBP4, B3GNT3, LDHC, TRPV4, ATG7, TNFRSF11A, AKT2, MOGS, CST5, NDUFB4, COX17, SLC44A4, PPP2CA, CFL2, CPAP, SERPINF2, ATF5, APBB1, CDC42EP5, BIRC6, MGLL, SLC6A3, DNAJA3, OR5AR1, ASAH2, PNPLA6, RINT1, DYNLT1, FRG1, DDX5, SNW1, PRDX5, GJA1, MAD2L1, TSLIG3A, MNS1, STX4, DTNBP1, HBE1, SERPING1, OLA1, CAMSAP3, CYP2D6, THBS1, GNAS, APPL1, PTPN11, GATA3, SMPD1, CHTF18, IL17A, GLUL, CAPN2, GPAA1, BEST1, DNMT3A, PTPN6, ELMOD3, CRK, ASTL, EPHA2, AGTPBP1, HSD17B11, PAFAH1B1, DGAT2L6, KCNJ3, GOLGB1, NOG, AGAP3, GRIN2D, CELF2, DUSP19, SLC15A3, RAPGEF2, KITLG, ARHGEF5, ARHGAP4, CYP1B1, ATXN2, NDUFS7, S100A16, BAIAP2L1, RARA, CLSTN3, ATP6V0A4, PIGQ, CKS2, ATP6V1E1, IGF1R, ACSM2A, CDH10, PARP3, ANXA2, DEFB126, SVIL, TOP1, SIX1, LMNB1, KLC4, PTPRF, KDELR3, LFNG, ADGRG7, TSR3, SKP1, LAPTM4B, SIRT3, ARIH2, RAB3A, ATP4A, OMP, ANKH, MYH3, ROBO2, GOLGA7B, PTGR1, NPHP4, HSP90AA1, GRIN1, DPP4, CDH5, VSIR, CHMP3, PTK2B, BAD, BEX1, HK1, ALOX15, ATG3, BCAS2, PLA2G2E, APOE, FGF12, NMUR2, GOLGA6B, GYS2, RACK1, VLDLR, MSR1, ARHGAP21, PRPF19, AP1S2, CACHD1, PPP1R16B, PAPOLA, PMEL, PASK, TSPO, FA2H, PCDHB13, NPPA, EDN1, RAN, TMEM41B, DIP2B, COL11A1, ZFP36, GNA15, TRAK1, NTRK1, ANKRD49, AKT1, PSIP1, TRIAP1, CNTNAP3, ALOX12B, BLOC1S3, CATSPER2, GRN, AREL1, TRIM22, CYTH3, EHD3, KCNG3, CDK5RAP1, PDCD1LG2, CDHR1, ATAD1, PFN1, DCANP1, ANGPTL3, CEP41, IFNL3, SMAD3, PKIB, GPR149, GNA12, TEC, SMC5, S100A10, KDM6A, IL23A, ABCG5, PLXNA1, COL27A1, ALDOB, GSK3B, PPEF2, PPIF, IFT88, BTC, GUCY1A1, DDX4, CADM1, CST11, TTC36, SRF, SLC25A1, CRADD, EZH2, EPHA3, PYGL, UBQLN2, EDNRB, MICALL1, CCNK, NMB, ARHGAP28, C6, LAX1, CHMP7, AREG, NR3C1, CD28, ASCL3, MUSK, PRKCE, ATP6V1C2, MUL1, CSTB, SH3RF2, DYNLT3, MPP7, CCNT1, CERT1, NCKAP1, C1R, NDEL1, GABRG3, DPP3, TSPAN14, SYCP1, ZNF516, RTEL1, KCNH1, CYP26A1, UGT2B4, CATSPERG, ATP8A2, CTDSP2, STYXL1, SLC30A9, PYCARD, HIPK2, SRGN, BCL11A, MIEF2, GLI1, CPAMD8, C15orf62, WASHC2C, APBA3, FHL2, ANAPC4, MED4, ECT2, XKR4, RHOQ, HEYL, IRX2, MARF1, GFER, GLRX2, LRP5, FCGR2B, TIPIN, EIF3F, XRCC1, BRD7, PGR, SIAH3, DICER1, APOC2, CD70, CD3G, S1PR2, KRIT1, GAPDHS, PTAFR, IPO9, CSRP2, CCL2, CUL4B, SYNPO2L, EP300, COX11, EEF2K, CCL15, ITGAL, DLAT, ADH7, ATP2B4, GDI1, BCR, CLEC7A, CIMIP2C, RPL38, DYNC1LI1, TP63, LIMS1, GMCL1, TNFRSF14, RAB3C, RABGEF1, PPARG, KLRK1, ATP23, RBM4, EBP, MRPL44, ADCY2, H2BC11, LCMT2, CASP6, MICALL2, FMR1, DGKA, MAP1A, NCBP1, CAPN3, CACTIN, CCN4, TMF1, GRM6, BLOC1S6, GRIN2A, HSPA8, PATJ, MED16, SLC38A3, GPR137B, H4C14, DNAH5, AQP1, BAK1, CDK1, ARHGEF10, MSN, AKAP9, ING5, SEMA4C, DRD2, AMIGO2, INHBA, CENPP, COX7A1, NSG2, BUB3, CLNK, CALB1, TYR, ADAMTS2, CERS5, ATP1A1, RAC2, FBXO38, MYH6, VRK1, LMAN2, PTPN22, TRAF3, CHRNA3, ARSB, CARD10, PDHB, EIF3H, ATP6V1H, ACTB, RIGI, CILP, H1-7, EDEM2, PIGL, ARAP3, ARMH4, CCNG1, CD226, PAPOLG, MUC2, AMPH, P4HTM, DNAAF6, ING2, SPDL1, GSTO2, SH3BGRL, PTBP1, SYNGR3, AURKAIP1, WFS1, PTPN12, ADGRL4, FAM9B, ESF1, REEP1, SETD6, SLC25A15, BMPER, IL4, RECK, TNFRSF21, CDK8, TYMP, COL1A2, ITGB3, WNT2, HIPK1, SORL1, ZNF205, USP44, BMI1, PF4, FUNDC2, DNAAF4, C2CD2L, MMP25, CTNNB1, TAF6L, EFNB2, FOXB1, PLXNA2, SLC25A19, TAF9B, KCNIP2, EIF5A, ARMH3, UCN, DCAF1, ALS2, KIF1C, KCNJ12, SMAD1, MGAM, ATP1A3, LVRN, AKR1C3, TADA2A, DTX1, ARF1, CYP2C18, DIO2, ID4, ANO6, SMCR8, ARVCF, RRH, PPP1R2C, SLC39A10, RPL28, C1QL2, PLA2G3, CCNB1, GRHL3, SPDEF, CASP8AP2, TRPV2, C1QTNF4, FOLR3, IGF2BP3, COMP, STYX, PLD3, IFNLR1, APC2, ITCH, CX3CL1, CD160, ARF4, RELN, GRAMD4, ITGA4, PWP2, CDK5R1, PEX19, POU4F1, MADCAM1, PSMC3IP, MAPK3, PRELID1, EIF4G2, ITK, MED18, SOX17, RPL31, SHOC1, CFAP100, GPR35, GPHN, CDH9, TTBK2, RAB11FIP1, CLEC18A, PPWD1, ALMS1, RFPL4A, BTRC, EGF, HS3ST4, DCDC2, ZNF488, NCOA3, FGF7, FOXA3, CENPW, AXL, OPN3, ZNF430, PANX2, GOLPH3L, POMGNT2, CD81, MT4, CBLL1, TRIM32, CCL26, NRAP, TH, PHF10, ACP5, PIK3CA, PFN2, ADIPOQ, TNFSF4, BCAR3, CD3E, CLK3, SIK1, SSTR5, DMBX1, COX7B2, BLID, BAAT, SLC3A2, CDK13, AMH, ENG, ACCSL, DENND1B, STIM1, ATR, CYP11B2, DGAT1, FBXO45, CDK19, FCHSD2, NDUFA12, BCL2L11, MAPKAPK2, CFTR, SENP5, BLOC1S1, IL23R, CES4A, PLEKHF1, PCNA, CRYAA, CXCL6, OPHN1, SNRPG, STAC2, ATP2B2, ZNF365, LHX6, CLCF1, CES1, AVEN, HEY1, CD27, PARP1, DNAI1, HNRNPC, CCL3, TIMP3, ATG14, IL5RA, ARMCX5-GPRASP2, MRPL51, CCL17, SEMA6D, FZD9, TCIRG1, GRID2, FKBP1C, SLC35B3, P4HB, LIPC, EGFR, PRKD1, OVOL1, RAC1, CDKL3, DCTPP1, HESX1, SLC9A1, C1QTNF1, ZFYVE26, AP3S2, CYP2C19, ANAPC7, ECM1, ASIC2, SPTBN1, CABP4, CDC123, RAB10, RIT1, PLA2G4D, KLRC1, OPRD1, JAML, AGTR1, CEBPA, ARRDC1, COL16A1, MEIS1, CTSK, FMN1, WNT7A, SLC25A18, PARM1, ANXA1, GNAT1, HSF1, CLIC6, CARM1, MDFI, TAS2R10, CLIC2, SRC, PPP1R14D, TRDN, BCAT2, PLA2G5, CACNB4, ALDH1A3, PRKG1, GNG4, SOD2, SLC30A4, RGS9BP, SH3BP1, FLT3LG, PDCD11, CSMD1, WDR77, PLAT, BGLAP, ARL2BP, SLC18A2, STAMBPL1, ELN, SIAH2, ANO8, KCNA2, SEC23B, MAP3K4, DRC1, GLA, AMPD2, MBTD1, ADTRP, WNK3, CITED4, CENPB, SYNGAP1, EXOSC5, BTN2A2, DLX5, KDM2B, CELF3, SLC33A1, ATMIN, LYZ, FOXO6, EQTN, FOXO1, SEMG2, CDON, CGA, GABRA2, BTBD3, CD79B, CCL5, FMO1, NUP155, CNR1, METTL21C, CCDC40, CYP1A1, DDX3X, AKR7L, STYXL2, NLGN2, MT3, DAGLA, ATP5PD, ALDH4A1, ARX, AP2M1, BCL2A1, CCDC85B, HSD17B12, ARG2, ANGEL1, PDE8B, AXIN1, VPS37C, MR1, CHD2, AIMP1, MMP2, MCTP1, GAS6, IGFBP5, DYRK2, PDE4B, COLGALT1, S100A7, HOXD9, EXOSC2, FOXC1, BMP8A, CLN3, MCM2, GPR27, TNFRSF13C, IL1B, EHMT2, EPRS1, NUP210, CFAP45, CFAP206, FSTL1, ACSM4, MBD4, ALS2CL, PRICKLE1, MNX1, CLDN18, ULK1, CYP19A1, TMEM14A, MYF5, RPS3, NGF, RAD51C, CCL21, NTRK3, NDUFS2, IFT38, GPS2, MED8, TIMM17B, H3C1, IRAK4, PLCB2, FLT4, DOC2A, ICOSLG, P2RX7, CLDN9, MAP2, SERPINF1, SYK, AKAP4, DCTN1, CAVIN2, SAR1A, NSUN6, SLC7A11, GPR83, ATL2, LIPG, FGF4, GATA6, TPCN2, TSG101, NLGN1, DHH, EML3, FZD2, NDUFS1, HOXD11, DPP9, BAIAP3, TBX1, NDST3, EMX1, ADAMTSL2, BAZ1B, MMP9, NDUFS3, DNAJB12, NKX2-5, ISL1, CCND1, MTLN, ERP29, NFYA, ATG2A, IQGAP1, EIF4G3, DCP2, EOMES, DLX1, ALAS1, EDN3, DAB2IP, CCL23, STX1A, ESRRB, ITGB2, GPC1, USP17L2, MT-ND6, GNAI1, DNAJC4, CDKN2B, GAL3ST4, RC3H1, CAVIN4, PKN1, PDGFRB, NLRC3, CEP131, SLC9B2, SOX8, B4GALT3, ATF3, CBX3, FBXO22, CALM1, HMG20B, ARID1B, PABPC1, NFIB, ITGB1, DGKI, CBLN2, ARPC5, SMC2, ZSWIM6, GOLGA2, MSMP, ASPG, MVB12B, CXCL10, INPP5F, ARHGEF2, HMGA2, MORC2, ARHGAP30, LYN, ATP2A1, SYTL4, NDP, TMCC1, DCUN1D1, IGF2R, HOPX, CARD9, ITSN1, TDG, MTOR, SLC19A2, AP3B1, GPR75, PLAUR, SLC47A1, FAM161A, NCBP2, CETN3, SLC35G1, PPARGC1A, APLNR, PIAS4, CFAP61, PPARA, NFKBIZ, PPME1, DISC1, ANAPC10, ATP2A3, SUPT5H, ATOH8, NFATC2, DSEL, SLC32A1, TOMM70, CLSPN, LGALS9, ANKRD24, ESYT3, DDR2, HMGB1, KCNE1, KAT2A, SERPINE1, RAP1A, AHR, CABP1, HDAC7, ATP2B3, TTN, NUP85, PLCE1, POT1, B2M, TBX20, EIF5, SLC27A2, DUSP9, KCNAB3, TIPARP, P2RX4, DUSP6, IGF2BP1, ZNF830, NKX6-2, MID1, MET, NTN1, CSNK1G2, GABARAPL1, FUT7, LTC4S, ARPC5L, TERF2, CNGB3, ZNF675, APPL2, BIRC7, NUPR1, C8orf44-SGK3, CTSG, GHRHR, MGA, CD14, EIF2AK1, RER1, TJP2, FMN2, TRAT1, KIF21A, ARMC10, RNF207, CXCR4, ITPRIP, LIN7B, SPTBN4, NOS1AP, MSTN, BMP10, C4BPA, B4GALNT1, ZDHHC12, PDLIM1, EIF2B1, PDPK1, TBX6, MDFIC, TENM4, CCDC182, GUCD1, CST1, CLDN4, LPAR1, DFFA, IL10, FGF21, HMGB2, JAG2, TP53I3, PCDHGB4, ARF6, SLC26A3, SUN1, JUN, PNN, CFAP54, BAIAP2, STX17, HTR2C, COX6A1, BBS4, SART3, GMDS, BID, GORASP1, KRT1, CIB2, CSF2, IL36RN, C1QL3, IL2, AMBRA1, HPN, KIF23, AMN, CDC37L1, SLC7A5, AMER2, FREM2, DNAJB9, CATSPERE, CHRNA7, ATG13, VIL1, ASAP1, TNFAIP3, RAB11B, STAU2, PLTP, MRPL18, LOXL4, DHX34, IL12A, H2AX, OBSCN, CTSS, DOC2B, RPS27, CLCN6, PTEN, DUSP16, PJVK, SPINK1, MGAT5, NOMO1, PON1, SLC38A2, WNT1, RUNX1, KCNMB2, ATP9A, IL11, ACADM, INSM1, RAET1G, NCAN, SLC25A4, BMP4, CSDE1, SLC1A6, SLC22A4, MRGPRX2, EXOSC4, LRRK1, WDR59, CCL7, VKORC1, HCRT, PPP4C, LRP1, FGL2, POLR1H, PRPF4, PRKD2, SCN11A, CHUK, ADRA1D, KRTCAP2, MICU2, PLA2G2C, INS, CSF1R, AGGF1, SOX3, PRKCD, AK2, SQSTM1, ACE2, RYR2, TRAF6, NADSYN1, EME2, CLASP2, CDH2, LAMB2, SYNE1, SCP2, CTDSPL2, BAG3, SLC13A3, IL18R1, GALC, DRD4, ALK, MPHOSPH8, MYMK, CYTH4, GSDME, TP53, IFT56, EPS8, SRSF6, ATP5ME, CTDNEP1, CHRNB3, CAMSAP2, CX3CR1, IL6, MBD3, EYA3, DPH5, EXOC5, ATP8B4, ZBTB7B, LATS1, HOXC9, VGLL4, FZD7, CDK7, CHST9, CCR5, INTS10, AKR1C2, ALPK1, POU4F2, ATP6V1C1, MYO5A, ANXA6, ACBD5, EXPH5, ADGB, ENPP1, PPHLN1, PRRT2, ACSL6, STAM, MOS, COL4A2, RAB44, PLP1, GALNT16, CDK4, DDX60, SCN5A, TGFB3, GDF7, FBXL19, ANKRD13A, BTG1, CDC25A, IDO2, HSPA1L, LGALS1, EXOSC3, FBXO5, PRAF2, ADAMTS8, NPPC, CSRNP1, MTSS1, KCNE4, ZC3H12A, INSR, STRA6, ANTXR2, MRC2, BLNK, DHFR, CACNG7, ESCO2, TAS2R7, CCL16, ANKRD1, CHP2, GRK2, CAMTA1, CARF, PROX1, PTPRK, FABP3, TPI1, ARNT2, ZNF385A, IFT70A, SPTBN2, HSPA1A, KRTAP1-3, ARID1A, FOS, PIP4K2A, SLC30A1, AGT, HAGH, FXYD1, FOXF1, NUDT13, TLR9, PHB1, KIF18B, MTMR9, LILRA2, EIF2S3B, CAPRIN1, AGER, SMAD7, PDHA1, COX8C, FAXDC2, FKBP4, E2F4, AGBL4, IKBKG, PDPN, HAS2, HAS1, GHRH, KIF13A, PER2, ATG16L1, TEX264, OOEP, PGK1, PPP2R1A, SCNN1D, DNAJB5, BTBD17, DEFB124, GREM1, PRCP, BRAF, TDRD9, KDM4D, CRY1, GLYCTK, TNF, PALS1, S100A13, CYP2S1, ADGRB3, HELQ, LHX2, SLC6A18, SLC20A2, KDR, GABRA6, SHH, CALM2, TOMM20, CTSH, CREB3L1, EFNA5, INTS11, EGR3, IP6K3, DRC4, STAT3, LIMA1, ISL2, SHMT1, CHMP4A, C2CD4A, IL18, CACNA1D, MRI1, FGF14, RAB7A, CCNF, LRP2, GPSM3, NSUN2, SLC1A1, CLASP1, DCLRE1A, TBC1D16, FLT1, HOMER1, GAL, KLF4, EDNRA, CTNNA1, BRCA2, ALKBH8, DNM2, CCNJL, PAK2, ICE1, RIPPLY2, POLR2F, PSMB6, BTBD9, HLA-DMA, RFC5, GPR68, TET1, NLRP12, GRIK4, H2AZ2, EGR1, CAMK2N1, CHGA, FANCL, MICAL1, MYOD1, MAPT, CROT, CNN2, TMIGD3, HPSE, HNF4A, ADM, FBP1, FASTKD2, DMD, LIPA, SNAI2, BUD31, GHSR, TNFAIP6, LPCAT1, HERPUD1, ACER3, CAV3, CCL14, CACNG8, CHMP4C, ARHGAP33, NDUFAF3, CTSL, CXCL12, FLOT1, PTPN1, CD1B, TNK2, ATP6V1G2, WDPCP, DBI, OSBPL3, HRH4, GPD1L, ENSA, LAT, WNT10B, HSPA1B, ATG9A, NRP1, CXCL1, GNAT2, NOS2, MFHAS1, PLXNC1, CEACAM1, DRG1, POLR3K, PDGFB, SLC46A1, ATP8A1, NLRP3, DNAJB2, HDAC6, IER3IP1, CPT1A, FZD6, PSMD9, BHLHE40, CASP10, TBX2, ZDHHC8, NDUFA8, IFNA6, LAMA5, CFAP58, STK11, E2F1, AGPAT4, RARRES2, CYBB, AZIN2, ELAVL4, SLC18A3, DIO3, DHX30, GOPC, RDH13, DGKQ, BBS5, GLB1L3, PTGIS, LACRT, SELENOS, TLE6, KRT14, FOXG1, AURKB, ACSL3, PID1, VDAC1, EZR, GLMN, ZC3H10, SASS6, EBI3, DXO, APOB, PMAIP1, OPN1SW, DTX3L, GOLPH3, PCLO, IRF8, SLC8A1, AP1G1, BRD3, THSD4, PLK2, SLC35C1, PTPN3, LYAR, CBR4, FOXC2, MRPL19, RGS14, GAL3ST3, VDAC2, CDK10, CCL19, BPTF, SLC1A7, CARD8, SEC63, ADD2, ANG, DAB1, TBP, ALG10, ERRFI1, AGRN, NLRP6, CTDP1, APTX, MACROH2A1, SNAI1, BHLHE41, FCER1G, ASIC1, ADRB2, HNRNPF, SNRPC, FOXH1, SGK2, ATG9B, CALCR, MAP1B, DNPEP, ACOX1, GPC4, DLL4, SFXN1, PRPF6, LAGE3, F2RL3, DCAF11, CDH8, SYT12, SFRP2, TSSK3, ECI2, SLC24A1, ADCY6, KIFC1, INSIG2, ADCY10, VEZF1, CDC20, RFFL, FKBP1A, CD74, MTM1, LDHA, MBL2, CLEC12B, FOXK1, CABYR, SETDB1, DPF1, ASGR1, SPHK1, KANK1, SHISA9, GAPDH, TMEM64, PROM1, ENTR1, PSMA7, GPRASP3, SMAD4, ATM, NR1D1, NEMF, PPL, USP1, KRT27, FAM3D, CDR2L, CD207, TRIM24, CHMP2A, BBC3, CCR9, HCN1, DMRT1, MYL3, NMNAT2, OAS1, PAOX, ANGPT2, ARL4C, SEMA3D, GOT1L1, KRT18, GLI3, ERC2, MEGF8, ZEB1, PITPNM2, PAM, AKR1B1, AFMID, NDFIP1, IRS1, KDM1A, RDX, PIGW, DBF4, CD200R1, YES1, ATG5, CD99L2, GNL1, SNRPD3, NR0B1, NOTCH1, SCGB1A1, LILRB1, COPG1, RAD51AP1, MEOX1, ATP6V0C, FOXO3, CD177, FXN, SLC16A3, CATSPERZ, ASB4, GBA1, DUS2, CCR3, EFS, HAUS8, SMARCB1, LRRK2, PLCL1, CRTC1, GPAT3, ELK1, EPO, SLC25A28, ASCL5, FGF10, SLAIN1, EFCAB7, BAG5, NMNAT1, OR10H4, RPL23A, KLF2, KCNQ1, CYP2U1, NUSAP1, JMY, MYD88, NSFL1C, POFUT1, COL5A2, CDC16, CXCL3, LARP7, CHD7, BNIP3, CXADR, NDUFA1, CYREN, PIP4K2B, PLAA, H2BC18, IMPDH1, ORM2, TYROBP, CREBZF, PISD, MYO1E, JKAMP, ATP13A3, GRHL2, BCL10, DEFA5, LRP11, B4GALT1, HLA-DRB3, AUH, RPL23, PRAP1, APC, ATOH7, VAPB, ATP2B1, CPTP, SMPD3, TGFBR1, HCN4, IFT74, RPL11, CD36, MACIR, PRKDC, SYT15, SMURF2, CYP27C1, HROB, CTBS, CACNA1H, PLA2G4A, CERS2, ILDR1, MASTL, TACC3, HNRNPD, IL2RG, MDM4, UBE2A, POPDC1, DEFA1, NPTX1, TTK, ENO1, HOXA2, AEBP1, SFN, DIAPH1, FGFR1, ARRB2, CAPN10, HACD2, EIF2S1, ARL4D, MTURN, RCC2, EEA1, CUX2, BMAL1, MYO1B, SLC11A1, F2R, AVP, CDC42, HSPB1, HTR1F, HDAC1, CD46, ATCAY, FTO, SIRT6, AIFM2, NQO1, CASP3, GLYATL1, CRIPTO, RB1, PPP1R9B, TLR3, SOX10, CNOT8, KIF20B, TFRC, SETD7, GSTA1, YARS1, NOS3, TAF1B, SLC27A4, RAMP2, HAP1, HYAL1, POLL, TCP1, GFI1, PITPNM3, MARK1, PLN, SEMA3E, PRDM1, TRIM3, IL12B, WIZ, BCL3, PLA2R1, BFSP2, OR11H1, XKR5, SRR, MRE11, FBXO33, MANF, CFHR1, CXCL13, MT-ND5, CYP4F2, IL12RB1, LEP, KRT6B, RANBP3L, BSX, UBE2B, NAB2, GM2A, TRAM2, ENY2, GHRL, MATN1, AMFR, PRKCB, CR1, TWIST1, PDE4C, ARID5A, NUMA1, SLC12A6, DST, HSBP1L1, THY1, SOX9, ZBTB8A, H4C3, MEGF10, NRCAM, GABRB1, MAP2K1, PGK2, FYN, ARFGEF1, IRAG1, PROS1, CNTNAP1, RBPMS2, DERL2, HNRNPA2B1, SERPINE2, ROCK1, PDGFRA, AKIRIN2, ZDHHC11, HOXB1, LETM2, GRIPAP1, CCT7, MYO1D, ETS1, DZIP3, KIF3B, BNIP3L, VDR, SH3PXD2B, EPHA4, SOHLH2, EDEM1, NEBL, CCR6, ADA2, GRIK5, IDO1, TAF11L2, WNK4, H2BC7, BTNL8, MSH4, EIF2D, CCDC88A, ADGRL1, PRKCA, PNP, BAX, CAMK1D, CACNA1G, UBE2S, CNOT4, IL2RA, USP20, AHSP, HNF1A, NSUN5, LIMCH1, DLG5, PINK1, SUN3, CDC42EP3, MAP2K4, GAS2, ARHGAP32, RAB11A, UBE2L3, MYPN, GALNT2, ELOVL3, GSTK1, PHETA1, SPRED2, KCNH8, HGS, DCPS, MAGI2, GRIK2, INTS7, CHEK2, ABCE1, HLA-B, ANGPT4, FRMD8, TXNL4A, POLD1, FOLR2, PLCL2, BAZ1A, PNPLA3, CHP1, WNT3, CD86, SENP7, HYAL3, RBBP4, FZD5, PDGFA, PIK3R1, CASQ1, CDKL5, GLRA3, MMP14, SESN1, BRSK1, AURKA, NPY2R, ESCO1, RPS14, SULT1E1, CD1E, KCNJ8, ESR1, IFI6, CALM3, IFT54, POU5F1, AKAP12, EIF2AK3, CAV1, TREM2, RECQL5, ZFP36L1, ASB12, SDSL, MAP2K7, JADE2, ACADVL, RAF1, JAG1, FGB, EIF2A, HIC1, CLTCL1, C4A, RAD1, CENPH, ATF4, CHEK1, EYA2, MTMR6, PLPP3, GPC3, EIF2B2, OLFM4, CAT, SLC22A13, SENP1, SHB, PRKCI, CIDEA, FGFR2, GRIA1, JAK2, BOK, ROM1, SHISA7, AURKC, GPR143, APOA4, LARP4, XBP1, HLA-DQB1, KCNJ14, GNGT1, NEDD4L, MMS22L, TMX4, HES7, CCL8, TMPRSS6, CD44, GRAMD1C, HDAC2, GUCY2D, AMTN, NUCKS1, ATP7A, AVPR1A, RELA, ILK, FBXW8, VPS53, NF1, BRME1, LIME1, C4BPB, SLIT2, DAB2, FBXL15, SPC24, SMOC2, FXR1, TLE3, AQP2, ATF1, CHD6, CCR7, TUBGCP5, SNCA, SCAF4, ALKBH2, IGF1, VIPAS39, CYP4F3, UBE2C, COL4A6, BTK, SLC15A5, HFE, MT-CO2, CORO1A, CHRNB1, MRTFB
